Paper: PMC13768187
Source: Rummagene, which extracts columns of genes from supplementary tables. Genes are given as human symbols even where the study used another organism, and not in the table's order.

Column: 41591_2026_4674_MOESM1_ESM.pdf-6-Gene_name
Genes (28): WDR81 RBFOX1 LMF1 ACSM2B ESRRG CNTNAP2 TFCP2L1 IRF3 ACER1 EMC10 AGBL1 CA12 MALRD1 QTRT1 LSAMP KCNK6 SHANK2 FREM1 NSUN6 CASR GDPD4 TOX3 ABTB3 CTNNA3 KCNK5 FBXL19 CNTNAP5 SLC12A3

Column: 41591_2026_4674_MOESM1_ESM.pdf-7-BICC1
Genes (29): CDC73 SNRNP70 PNN TNFRSF14 SPCS3 SPACA6 ST8SIA4 FLT4 RRBP1 ATP13A3 NUMA1 SLC25A46 GLS SMAD4 KPNA5 PCDH17 ZNF160 ACAP3 CCNH PRX REV3L PCNT MAPK8IP3 CHORDC1 EXD3 FAM228B AHNAK PDLIM5 ESR2

Column: 41591_2026_4674_MOESM1_ESM.pdf-9-CFAP54
Genes (17): FAT1 LUZP2 SHANK2 LRRC4C LZTS1 DSCAM NCKAP5 RCN3 PDE10A ADAMTSL2 RGS6 SPACA6 AHNAK ABI3BP TFEC AGBL4 RSPO3

Column: 41591_2026_4674_MOESM1_ESM.pdf-10-Ligand
Genes (14): SEMA6A APP FLRT2 PECAM1 GJA5 JAM3 COL4A1 NEGR1 SEMA3D EFNB2 COL4A2 PTPRC VEGFC PTPRM

Column: 41591_2026_4674_MOESM1_ESM.pdf-10-Receptor
Genes (14): GJA5 PECAM1 PTPRM FLRT2 KDR PLXNA2 SORL1 CD74 MRC1 JAM3 ADGRL2 EPHA4 NEGR1 CD44

Column: 41591_2026_4674_MOESM1_ESM.pdf-11-COL4A1
Genes (9): JAM3 COL4A1 CDH5 APP COL4A2 EFNB2 NEGR1 LAMA4 PECAM1

Column: 41591_2026_4674_MOESM1_ESM.pdf-11-ITGA1_ITGB1
Genes (7): CDH5 CD74 EPHA4 JAM3 CD44 NEGR1 PECAM1

Column: 41591_2026_4674_MOESM1_ESM.pdf-12-PTPRM
Genes (6): NTN4 SEMA6A FLRT2 PTPRM GJA5 APP

Column: 41591_2026_4674_MOESM1_ESM.pdf-12-PTPRM_1
Genes (7): UNC5B PTPRM SORL1 PLXNA2 GJA5 ADGRL2 FLRT2
